Paper: PMC4769730
Gene lists read by software from the paper's tables and supplementary files (Rummagene). Names were converted to human gene symbols, whatever the organism studied; row order is not kept.

Column: 12325_2016_Article_285.nxml--Protein
Caption: To facilitate the reading/analysis of chip-array grids in Fig. **2**  Protein profile expressionCytokinesIL10IL6IL5IL7IL12p70IL12p40IL3IL21IL4IL33TNFαγIFNIL15IL2IL1βIL17IL8IL34IL9IL18IL16Neurotrophins, fibrogenic, and angiogenic factorsVEGFTGFβ1NT3βFGFβNGFInsulinBDNFNT4SCFEGFECM metabolismMMP2MMP1TIMP2MMP13TIMP4MMP9MMP7TIMP1Chemokines/adhesion moleculesVCAM1MIP1δMIP1αEotaxin1ICAM1TACERANTESICAM2Eotaxin2MIP3βNCAM1MIP3αMIP1βICAM3Other moleculessTNFR IAlbuminS100BIP10sTNFR IITLR2
Genes (38): ADAM17, BDNF, CCL5, CXCL8, EGF, ICAM1, ICAM2, ICAM3, IL10, IL15, IL16, IL17A, IL18, IL2, IL21, IL3, IL33, IL34, IL4, IL5, IL6, IL7, IL9, KITLG, MMP1, MMP13, MMP2, MMP7, MMP9, NCAM1, NTF4, S100B, TIMP1, TIMP2, TIMP4, TLR2, VCAM1, VEGFA
